Paper: PMC8720661
Source: Rummagene, which extracts columns of genes from supplementary tables. Genes are given as human symbols even where the study used another organism, and not in the table's order.

Column: mmc1.xlsx-Sheet1-Gene_Symbol
Caption: Multimedia component 1Identification of METTL5 protein complex
Genes (389): EEF1G, HNRNPU, RBMX, DAP3, KHSRP, METTL4, RPL13, RPS7, RPL29, RPL35, RNPS1, PRPF19, RPL8, SLC25A5, RPS20, EPRS1, RPL10A, RPL21, SRRT, SRSF6, BUD23, RBM8A, YWHAZ, RPL37A, CAPRIN1, KPNA2, KCTD17, TXNDC12, RPL4, EIF3F, RPL19, RPS8, SRSF3, HNRNPAB, SF3A3, YWHAQ, CAPZB, H1-1, EIF3B, RPLP1, STK38, EIF3D, SRSF9, LYZ, SNRPD1, RPS11, UTP14A, GATAD2B, PUF60, SND1, HSPA1L, RPS4X, NONO, G3BP2, EIF3C, RPL3, RPL23, MYBBP1A, HNRNPCL2, DDX6, CLNS1A, PURA, RPS15, SRSF1, PA2G4, TUBB, TSR1, SERBP1, DHX15, SUPT16H, RRP12, EEF1B2, PPP4R3A, TUBB2B, RPS17, EIF3K, EIF3J, PTS, SLC25A13, NSUN2, RPS21, SNRPE, TCP1, HDLBP, HSPA8, MRPS18B, ACTA2, TUBA1C, MAT2A, RPS15A, DBN1, PRKAR2A, JAK1, CCT8, RPS16, RPS23, UBA52, PDCD4, COPRS, KHDRBS1, IGF2BP3, CEP43, MOB2, TRIM28, RPS25, KCTD2, PPM1A, RPS4Y1, EXOSC10, TIMM23, SF3B6, HNRNPH2, RCN2, HNRNPA3, LUC7L2, HSPD1, TRA2B, RPS26, EXOSC8, PPP2CA, RTCB, CAMSAP3, RPL7, ILF2, HNRNPA2B1, GTPBP4, RPL24, KIF11, NAP1L1, PARP1, PSMC4, CFL1, SMCHD1, VCP, RBM4, XRCC6, SSBP1, EMD, PPM1B, PTBP1, MYH9, TRA2A, SLC4A1AP, RB1CC1, DDX17, PFKFB2, IVNS1ABP, HSP90AB1, DDX1, EIF5A, RPLP0, NCBP1, EEF1A1, RPL9, DHX30, DDX21, LMNA, RPL11, RPSA, EIF3L, RPL10, RPS6, DHX36, RPL31, EIF4A1, RPS13, SLAIN2, RPL15, RPL26L1, OTUD4, E2F7, NPM1, CDC5L, PCBP2, RPLP2, OBI1, SRSF8, HNRNPA1L2, ALDH5A1, ZNF326, HDX, TAB3, H1-10, SNRPD2, ILF3, SF3A1, YBX1, DARS1, H2AC12, PABPC1, PRMT5, SFPQ, EEF1D, PSMC5, LUC7L3, PSMA4, LARP1, USP7, RBBP4, ACTR1A, SNRPA1, PHGDH, PRDX1, YWHAE, IGF2BP1, EIF6, HNRNPR, RPS19, RPL14, PARN, YBX3, POLDIP3, EIF4G1, EWSR1, PRPF31, EIF3M, TOP1, RPS9, U2SURP, MTREX, KCTD5, SPINDOC, MAP3K7, LTV1, SYNCRIP, HSPA5, HSP90AA1, METTL5, PDIA6, CCT5, RPL18, DNAJA1, SSB, TRMT10C, TAB1, DHX38, RBM10, SNRPB, NOP2, PABPN1, DDX3X, PGAM5, CAPZA1, CCT2, MAP1A, PRRC2A, SCYL2, MCM3, HNRNPD, GNL3, DNAJC10, RUVBL2, RPS24, LSM14A, TFG, HDAC2, HSPA2, DNAJC7, SRSF10, PRMT1, ZC3HAV1, HSPA1B, RPS5, SNRPD3, RPL28, WDR26, ACTG1, SF3B2, SF3B4, EPB41L3, HNRNPC, PSMC2, RPL6, HSP90B1, EIF3I, RPS3A, RPL22, DHX9, PLK1, LYAR, CCT6A, PCBP1, METTL1, EIF4A2, C1QBP, DDX3Y, CIRBP, DHX29, RPL27, FIP1L1, RPS28, SF3B3, MCM5, SRSF5, PPP2R2A, CPSF6, TMPO, EIF2S1, SRSF7, XRCC5, MTDH, RPS18, NOP14, BPIFA1, HNRNPUL1, SNRPF, EFTUD2, ERH, HSPA9, SLC25A6, BCLAF1, RPL27A, RACK1, STAU1, EIF4B, SPIN1, EIF4A3, HNRNPH1, RRP1B, NUCLEOLIN, SKP1, STK38L, MTHFD1L, PFKFB3, RUVBL1, HNRNPM, RPS2, TAB2, RPL5, CCDC124, RBM39, PPP2R1A, EIF3A, RPL23A, HSPH1, DDB1, EXOSC2, WDR77, EPB41, EXOSC6, MYH10, HNRNPA1, PDAP1, HADHA, C11orf98, KIF2A, RPL12, RPS14, ASCC2, EIF3H, RPL7A, RPS27, GSTP1, LARP4B, SLC25A3, MATR3, EEF2, RPL17, HNRNPL, DDX5, KPNB1, BYSL, RPS10, YWHAG, PNO1, MRPS26, MAP1B, TRMT112, SF3B1, SRSF2, ALYREF, HNRNPUL2, HNRNPF, RTRAF, CCT7, EXOSC5, HSD17B10, THRAP3, CCT4, EIF3G, TUBB4B, LARP1B, RPS3, EIF3E, CCT3, ATAD3A, CUL3, HNRNPK, RIOK1
